Paper: PMC11831293
Gene lists read by software from the paper's tables and supplementary files (Rummagene). Names were converted to human gene symbols, whatever the organism studied; row order is not kept.

Column: bmjopen-15-2.nxml-Table_1-Abbreviation
Genes (13): ATP5MK C2 CHI3L1 CRP CXCL10 HP IFNG IL4 IL6 LBP LCN2 PLA2G2A TNFSF10

Column: bmjopen-15-2-s001.docx-2-Unnamed_0; bmjopen-15-2-s001.docx-3-White_blood_cells; bmjopen-15-2-s001.docx-4-White_blood_cells; bmjopen-15-2-s001.docx-5-White_blood_cells; bmjopen-15-2-s001.docx-7-; and 6 more
Genes (11): ATP5MK C2 CHI3L1 CXCL10 HP IL4 IL6 LBP LCN2 PLA2G2A TNFSF10

Column: bmjopen-15-2-s001.docx-13-
Genes (10): ATP5MK C2 CHI3L1 CXCL10 HP IL4 IL6 LBP LCN2 TNFSF10
